Paper: PMC12164213
Gene lists read by software from the paper's tables and supplementary files (Rummagene). Names were converted to human gene symbols, whatever the organism studied; row order is not kept.

Column: mmc1.pdf-0-Gene
Genes (5): H2AC20 H3-4 H3-7 H3C15 H4C1

Column: mmc1.pdf-1-Gene
Genes (21): ACTBL2 AFP ALDOA ALDOC CENPA CRYZ DYNC1I2 ERLIN2 H2AC4 H3-4 H3C1 H3C15 H4C1 MYH10 NEFM NUCLEOLIN PZP SERPINI2 TALDO1 TCEA1 WDR46

Column: mmc2.xlsx-Top_50_NET_proteins-Gene
Genes (104): A2M ACTB ACTG1 ACTN1 ACTN4 AFP AHSG ALDOA ANXA6 APMAP APOA1 APOB ATP5F1B AZU1 C3 C7 CAMP CAP1 CAPG CAT CES1 CFL1 CORO1A COTL1 CTSG DEFA1 DEFA3 EEF1A1 EEF2 ELANE ENO1 ENO3 FKBP4 GAPDH GC H1-10 H1-2 H1-4 H2AC21 H2BC12L H2BC26 H3-7 H4C1 HBB HNRNPA1 HNRNPA2B1 HNRNPD HNRNPK HNRNPU HSP90AA1 HSP90AB1 HSPA5 HSPA8 HSPD1 IGLL5 ITIH2 ITIH3 ITIH4 LCN2 LCP1 LDHA LDHB LTF LYZ MAP2K1 MDH2 MNDA MPO MSN MYH9 PDIA3 PFN1 PGAM1 PGD PGK1 PKM PNP PPIA PPIB PRTN3 PZP RPL12 RPS16 S100A11 S100A12 S100A4 S100A8 S100A9 SERPINA1 SERPINA7 SERPINB1 SERPINC1 SERPINF2 TF TKT TPI1 TUBA1C TUBA4A TUBB VCP VDAC1 VTN XRCC5 YWHAZ

Column: mmc2.xlsx-abundance_ranks_-_PLB-985_-_Nig-Gene
Genes (1453): A2M AARS1 AARSD1 AASDHPPT ABCE1 ABCF1 ABHD14B ABI1 ABI3BP ABR ACAA1 ACADM ACAP2 ACAT1 ACAT2 ACHE ACIN1 ACLY ACO1 ACO2 ACOT13 ACOT7 ACP1 ACTB ACTBL2 ACTL6A ACTN1 ACTN4 ACTR1A ACTR2 ACTR3 ACYP1 ADA ADAM10 ADAMTS13 ADAR ADD1 ADD3 ADGRE5 ADH5 ADK ADPRS ADSL ADSS2 AFP AGL AGO1 AHCY AHSA1 AHSG AIFM1 AIMP1 AIMP2 AIP AK2 AKAP8 AKR1A1 AKR7A2 ALAD ALCAM ALDH16A1 ALDH1L1 ALDH9A1 ALDOA ALDOB ALDOC ALYREF AMPD2 ANGPTL3 ANP32A ANP32B ANPEP ANXA1 ANXA11 ANXA2 ANXA4 ANXA5 ANXA6 ANXA7 AOC3 AP1B1 AP1G1 AP1M1 AP1S1 AP1S2 AP2A1 AP2B1 AP2M1 AP3B1 AP3B2 AP3D1 AP3M1 APBB1IP APEH APEX1 API5 APIP APMAP APOA1 APOB APOE APOH APP ARCN1 ARF4 ARF5 ARF6 ARG1 ARHGAP1 ARHGAP25 ARHGAP45 ARHGDIA ARHGDIB ARHGEF1 ARHGEF7 ARL3 ARPC1A ARPC1B ARPC2 ARPC3 ARPC4 ARPC5 ARPC5L ARRB1 ARSB ASAH1 ASH2L ASL ASRGL1 ASS1 ATG7 ATIC ATP1A1 ATP1B3 ATP2B4 ATP5F1A ATP5F1B ATP6V1A ATP6V1B2 ATP6V1C1 ATP6V1E1 ATP6V1G1 AZGP1 B4GALT5 B4GAT1 BAG2 BAZ1B BCAT1 BCAT2 BCCIP BCHE BCLAF1 BHMT BIN2 BLMH BMP1 BPNT1 BROX BSG BUB3 BZW1 BZW2 C1QTNF3 C2 C3 C4A C5 C7 C8A C8B C9 CA2 CAB39 CACNA2D1 CACYBP CAD CALR CAND1 CAP1 CAPG CAPN1 CAPN2 CAPRIN1 CAPZA1 CAPZA2 CAPZB CARHSP1 CARS1 CASP3 CASP6 CAT CBL CBLN4 CBR1 CBX1 CBX3 CCDC6 CCT2 CCT3 CCT4 CCT5 CCT6A CCT7 CCT8 CD109 CD81 CDC37 CDC40 CDC42 CDC5L CDH13 CDH5 CDK1 CDK6 CDV3 CEMIP2 CERT1 CES1 CFB CFD CFH CFI CFL1 CGAS CHAD CHI3L1 CHIA CHMP4B CHORDC1 CHST3 CIAO1 CILP2 CIRBP CKAP5 CKB CKMT1A CLEC11A CLEC3B CLIC1 CLSTN1 CLTC CMBL CNBP CNDP2 CNOT1 CNTN1 CNTN4 COASY COL11A1 COL12A1 COL1A1 COL1A2 COL21A1 COL2A1 COL3A1 COL5A1 COL6A1 COL6A2 COL6A3 COL9A1 COLEC10 COLGALT1 COMP COPA COPB1 COPB2 COPG1 COPG2 COPS2 COPS3 COPS5 COPS7B CORO1A CORO1B CORO1C CORO7 COTL1 CP CPA4 CPB2 CPN1 CPNE1 CPNE2 CPOX CPS1 CPSF1 CPSF6 CR1 CRY2 CRYZ CS CSE1L CSK CSNK2A2 CSRP1 CSTB CSTF3 CTNNBL1 CTPS1 CTPS2 CTSB CTSC CTSD CTSG CTSS CUL1 CUL2 CUL3 CUL4A CUL4B CUL5 CUTC CWC27 CWF19L1 CYCS CYFIP1 CYFIP2 CYRIB CZIB DARS1 DAZAP1 DBNL DBR1 DCAF8 DCD DCK DCPS DCTN1 DCUN1D1 DCXR DDB1 DDX1 DDX17 DDX21 DDX39B DDX3X DDX42 DDX46 DDX5 DDX6 DEK DERA DHX15 DHX16 DHX9 DIAPH1 DIS3 DKC1 DLD DNAAF10 DNAH10 DNAJA1 DNAJA2 DNAJC7 DNAJC8 DNAJC9 DNM1L DNM2 DNPEP DNPH1 DPP3 DPP9 DPYD DPYS DPYSL2 DRAP1 DRG1 DSC1 DSG1 DSP DSTN DUT DYNC1H1 DYNC1I2 DYNC1LI1 ECH1 ECHDC1 ECHS1 ECM1 ECPAS EEA1 EEF1A1 EEF1B2 EEF1D EEF1G EEF2 EFEMP1 EFHD2 EFTUD2 EGFR EHD1 EHD3 EIF2A EIF2B1 EIF2S1 EIF2S3 EIF3A EIF3B EIF3D EIF3E EIF3F EIF3G EIF3H EIF3I EIF3J EIF3L EIF3M EIF4A1 EIF4A2 EIF4A3 EIF4B EIF4E EIF4G1 EIF4H EIF5 EIF5A EIF5B EIF6 ELAVL1 ELMO1 ELP1 ELP3 EMG1 EML2 EML4 ENO1 ENO3 ENOPH1 ENOSF1 ENPP1 ENPP2 ENTREP1 EPB41L3 EPRS1 ERAP1 ERAP2 ERO1A ERP29 ESD ETF1 ETFA EVC2 EWSR1 EXOSC2 EXOSC4 EXOSC5 EXOSC8 EXT1 EZR F10 F11 F11R F13A1 F13B F2 F5 F9 FABP1 FABP5 FAH FAP FARSA FARSB FASN FAU FBL FBLN1 FBP1 FBXO22 FDPS FEN1 FERMT3 FGB FGFR1 FGG FH FKBP2 FKBP4 FKBP5 FLG2 FLII FLNA FLT4 FMOD FN1 FNTA FSTL1 FUBP1 FUCA1 FUS FYB1 G3BP1 G6PD GABARAPL2 GALE GALK1 GALM GANAB GAPDH GAPVD1 GAR1 GARS1 GART GBE1 GC GCA GCLC GCN1 GDI1 GDI2 GFPT1 GFUS GGCT GGH GIT2 GLB1 GLIPR2 GLMN GLO1 GLOD4 GLRX3 GLUD1 GLUL GMDS GMFG GMPPB GMPR2 GMPS GNA13 GNAI2 GNAS GNB1 GNB2 GNPDA1 GNPNAT1 GNS GOT1 GOT2 GPATCH11 GPI GPS1 GPX4 GRB2 GRK2 GRN GSN GSPT1 GSR GSS GSTO1 GSTP1 GYG1 GYS1 H1-10 H1-4 H2AC21 H2BC26 H3-7 H4C1 HADH HADHA HADHB HAGH HARS1 HAT1 HBA1 HBS1L HCFC1 HCLS1 HDAC1 HDAC2 HDGF HDHD2 HECTD4 HEXB HGD HGFAC HIBCH HLA-A HLA-B HLX HMBS HMCN1 HMGA1 HMGB1 HMGB2 HMGB3 HMGN1 HNRNPA0 HNRNPA1 HNRNPA2B1 HNRNPA3 HNRNPAB HNRNPC HNRNPD HNRNPF HNRNPH1 HNRNPK HNRNPL HNRNPLL HNRNPM HNRNPR HNRNPU HNRNPUL1 HNRNPUL2 HP1BP3 HPD HPRT1 HRNR HSD17B10 HSD17B11 HSD17B4 HSP90AA1 HSP90AB1 HSP90B1 HSPA4 HSPA5 HSPA8 HSPA9 HSPBP1 HSPD1 HSPE1 HSPG2 HSPH1 HUWE1 HYOU1 IARS1 IARS2 ICAM1 ICAM3 IDE IDH1 IDH2 IER5 IGF2BP1 IGF2BP3 IGF2R IGFALS IGFBP2 IGLL5 IL1RAP ILF2 ILF3 ILK ILKAP IMPA1 IMPA2 IMPDH2 INPP5D IPO5 IPO7 IPO9 IQGAP1 IQGAP2 ISOC1 IST1 ISYNA1 ITGA2 ITGAM ITGB1 ITGB2 ITIH1 ITIH2 ITIH3 ITIH4 JAML JUP KARS1 KATNAL2 KCNAB2 KCTD12 KDM1A KHDRBS1 KHSRP KIF23 KIF5B KLC1 KLKB1 KPNA3 KPNB1 KTN1 KYAT3 LACTB2 LAMA2 LAMP1 LAMP2 LANCL1 LAP3 LARP1 LARS1 LBR LCP1 LDHA LDHAL6B LDHB LIMS1 LMAN2 LMNA LMNB1 LONP1 LRP1 LRRC40 LRRC47 LRRC59 LRRC8A LRRFIP1 LSM2 LSM4 LSM6 LSP1 LTA4H LTF LUC7L2 LUC7L3 LUM LYAR LYN LYZ M6PR MACF1 MACROH2A1 MAGOHB MAN2B1 MAPK1 MAPK14 MAPK9 MAPKAPK2 MAPRE1 MAPRE2 MARS1 MASP1 MAT2A MAT2B MATN3 MATR3 MCM2 MCM3 MCM4 MCM5 MCM6 MCM7 MDH1 MDH2 ME1 ME2 MEMO1 METAP2 MIF MIX23 MMP2 MNDA MOB4 MPO MRC2 MRI1 MRTO4 MSN MST1 MTA2 MTAP MTDH MTHFD1 MTREX MVP MYDGF MYH7 MYH9 MYL3 MYL6 MYO15B MYO1F MYO1G MYOD1 NAA15 NAA50 NACA NADSYN1 NAE1 NAGK NAMPT NANS NAP1L1 NAP1L4 NAPA NAPRT NARS1 NCAM1 NCBP1 NCF1 NCF2 NCF4 NDRG3 NECTIN1 NELL2 NEO1 NHERF1 NHLRC2 NIBAN1 NID1 NIF3L1 NIPSNAP3A NIT2 NLE1 NLN NME1 NME2 NME3 NMI NMT1 NOLC1 NONO NOP2 NOP56 NOP58 NPEPL1 NPEPPS NPM1 NRBP1 NRDC NRP1 NSF NSMAF NSUN2 NT5C2 NT5DC1 NUCLEOLIN NUDC NUDT21 NUDT3 NUDT5 NUMA1 NUP37 OGA OGN OLA1 OLFML3 OSBP OSGEP OTUB1 OXCT1 P4HA1 P4HB PA2G4 PAAF1 PABPC1 PACSIN2 PAFAH1B1 PAFAH1B3 PAICS PAK1 PAK2 PAPOLA PAPSS1 PARK7 PARP1 PARVB PATJ PCBP1 PCBP2 PCNA PCNP PCOLCE PCYOX1L PDAP1 PDCD10 PDCD4 PDCD6 PDCD6IP PDIA3 PDIA4 PDIA6 PDS5A PDXK PDXP PEBP1 PEPD PFAS PFDN2 PFKL PFKP PFN1 PGAM1 PGD PGGT1B PGK1 PGLYRP2 PGM1 PGM2 PGM3 PGP PHF5A PHGDH PICALM PIK3CD PIK3CG PIP PITPNB PKHD1L1 PKM PKN1 PLA1A PLCB2 PLCB3 PLCG2 PLEC PLEK PLG PLOD3 PLPBP PLS1 PLTP PLXDC2 PLXNA1 PLXNB2 PNP POR POSTN PPA1 PPA2 PPAT PPCS PPIA PPIB PPID PPIG PPM1B PPP1CA PPP1CB PPP1R7 PPP2CA PPP2R1A PPP2R2A PPP2R5D PPP3CA PPP4C PPP4R3A PPP5C PPP6C PPWD1 PRCP PRDX1 PRDX2 PRDX3 PRDX4 PRDX5 PRDX6 PREP PRG4 PRKAA1 PRKACA PRKACB PRKAG1 PRKAR1A PRKAR2A PRKCB PRKDC PRMT1 PRMT5 PROS1 PRP4K PRPF19 PRPF8 PRPS1 PRPSAP1 PRPSAP2 PRRC1 PRRC2C PRTN3 PSAP PSAT1 PSMA1 PSMA2 PSMA3 PSMA4 PSMA5 PSMA6 PSMA7 PSMB1 PSMB10 PSMB2 PSMB3 PSMB4 PSMB5 PSMB6 PSMB7 PSMB8 PSMB9 PSMC1 PSMC2 PSMC3 PSMC4 PSMC5 PSMC6 PSMD1 PSMD11 PSMD12 PSMD13 PSMD14 PSMD2 PSMD3 PSMD4 PSMD6 PSMD7 PSME1 PSME2 PSME3 PSMG1 PSMG2 PSPH PTBP1 PTGES3 PTPA PTPN1 PTPN11 PTPN6 PTPRC PTPRE PTPRF PUF60 PURA PWP1 PXK PYCARD PYGB PYGL PZP QARS1 QDPR QPRT QSOX1 QTRT1 RAB10 RAB11B RAB14 RAB1A RAB2A RAB5C RAB6A RAB7A RABGGTA RABL6 RAC1 RAC2 RACK1 RAD21 RAE1 RALY RAN RANBP1 RANBP2 RANBP3 RANGAP1 RAP1B RAP1GDS1 RARS1 RBBP4 RBM39 RBM8A RBP4 RBPJ RCC1 RCC2 RCSD1 RDX RECQL REXO2 RGN RHOA RHOG RNASEH2B RNASET2 RNH1 RNMT RNPEP RNPS1 RO60 ROCK1 RP2 RPA1 RPA2 RPIA RPL10 RPL10A RPL11 RPL12 RPL13 RPL13A RPL14 RPL15 RPL17 RPL18 RPL18A RPL19 RPL21 RPL22 RPL23 RPL23A RPL24 RPL26 RPL27 RPL27A RPL28 RPL29 RPL3 RPL30 RPL31 RPL32 RPL34 RPL35 RPL35A RPL36 RPL4 RPL5 RPL6 RPL7 RPL7A RPL8 RPL9 RPLP0 RPLP2 RPRD1B RPS10 RPS11 RPS12 RPS13 RPS14 RPS15 RPS15A RPS16 RPS17 RPS18 RPS19 RPS2 RPS20 RPS21 RPS23 RPS24 RPS25 RPS26 RPS27A RPS28 RPS29 RPS3 RPS3A RPS4X RPS5 RPS6 RPS6KA1 RPS7 RPS8 RPS9 RPSA RRM1 RRP9 RSL1D1 RSU1 RTCB RTF2 RTN4 RUFY1 RUVBL1 RUVBL2 S100A11 S100A4 S100A8 S100A9 SAE1 SAFB SAMHD1 SAR1A SARS1 SART3 SCAMP3 SCFD1 SCRN3 SCYL2 SDCBP SEC13 SEC22B SEC23A SEC23B SEC24C SEC24D SEC31A SEMA6B SEMA7A SEPSECS SEPTIN11 SEPTIN2 SEPTIN6 SEPTIN7 SEPTIN8 SEPTIN9 SERBP1 SERPINA1 SERPINA10 SERPINA7 SERPINB1 SERPINB6 SERPINB8 SERPINC1 SERPIND1 SERPINF1 SERPINF2 SERPING1 SET SF3A1 SF3A2 SF3A3 SF3B1 SF3B3 SF3B6 SFPQ SH3BGRL3 SH3KBP1 SHBG SHMT1 SHMT2 SKAP2 SLC12A7 SLC16A10 SLC3A2 SMARCC2 SMARCE1 SMC1A SMC3 SMS SMYD5 SNCA SND1 SNRNP200 SNRNP40 SNRNP70 SNRPA SNRPA1 SNRPB2 SNRPD1 SNRPD2 SNRPD3 SNRPE SNX2 SNX5 SNX6 SOD1 SORD SPAG9 SPTAN1 SPTBN1 SRM SRP14 SRP19 SRP68 SRP9 SRPRA SRRT SRSF1 SRSF10 SRSF2 SRSF3 SRSF4 SRSF6 SRSF7 SSB SSBP1 SSRP1 ST13 STAG2 STAT1 STIP1 STK10 STK24 STK26 STMN1 STOM STRAP STRN STXBP2 SUB1 SUCLG1 SUGT1 SUPT16H SUPT6H SWAP70 SYMPK SYNCRIP TAGLN2 TALDO1 TAOK3 TARS1 TBC1D1 TBCA TBCB TBCD TBCE TBL1XR1 TCEA1 TCOF1 TCP1 TDP1 TF TFRC TG TGFBI TGFBR3 TGM3 THBS1 THBS2 THBS4 THOC2 THOP1 THUMPD1 THYN1 TIA1 TIAL1 TIE1 TIMP1 TIMP2 TIPRL TKFC TKT TKTL1 TLN1 TM9SF1 TM9SF2 TMA16 TMA7 TMPO TNFAIP2 TNPO1 TNPO3 TNXB TOP1 TOP2A TOP2B TPD52L2 TPI1 TPM3 TPMT TPP2 TPR TPRKB TRA2A TRA2B TRAP1 TRIM21 TRIM25 TRIM28 TRNT1 TSC1 TSN TSNAX TTLL12 TUBA1C TUBA4A TUBB TUBB1 TUBB4B TUFM TWF2 TXN TXNDC17 TXNDC5 TXNL1 TXNRD1 U2AF2 UAP1 UBA1 UBA2 UBA3 UBA6 UBAC2 UBE2I UBE2K UBE2L3 UBE2M UBE2N UBE2V1 UBE3A UBE4A UBLCP1 UBR4 UBTF UGDH UGGT1 UGP2 UHRF1 UMPS UNC13D UNC45A UPF1 UROD USO1 USP10 USP14 USP15 USP24 USP39 USP5 USP7 USP8 USP9X VAMP7 VAPA VARS1 VASN VASP VAT1 VBP1 VCAM1 VCL VCP VDAC2 VNN1 VPS13A VPS26A VPS26B VPS29 VPS35 VPS36 VPS4B VRK1 VTA1 VTN WARS1 WAS WASF2 WDFY1 WDR1 WDR12 WDR4 WDR5 WDR77 WDR82 WNK1 XPNPEP1 XPO1 XPO7 XPOT XRCC5 XRCC6 XRN2 YARS1 YBX1 YTHDF2 YWHAB YWHAE YWHAG YWHAH YWHAQ YWHAZ ZBTB45 ZC3H15 ZFR

Column: mmc2.xlsx-abundance_ranks_-_PLB-985_-_PMA-Gene
Genes (1492): A2M AARS1 AASDHPPT ABCA5 ABCE1 ABCF1 ABHD10 ABI1 ABI3BP ABRACL ABRAXAS2 ACAA1 ACADM ACAP2 ACAT1 ACAT2 ACHE ACIN1 ACLY ACO1 ACO2 ACOT13 ACOT7 ACSS1 ACTB ACTBL2 ACTL6A ACTL8 ACTN1 ACTN4 ACTR1A ACTR2 ACTR3 ADA ADAM10 ADAMTS13 ADH5 ADK ADPRS ADSL ADSS2 AFM AFP AGL AGO1 AHCY AHSA1 AHSG AIFM1 AIMP1 AIMP2 AK2 AKR7A2 ALCAM ALDH16A1 ALDH9A1 ALDOA ALDOB ALDOC ALOX5AP ALPL ALYREF AMPD2 ANGPTL3 ANP32B ANPEP ANXA1 ANXA11 ANXA2 ANXA4 ANXA5 ANXA6 ANXA7 AOC3 AP1B1 AP1G1 AP1M1 AP1S1 AP2A1 AP2B1 AP2M1 AP3B1 AP3M1 APBB1IP APEH APEX1 API5 APIP APLP2 APMAP APOA1 APOB APOC3 APOE APOH APOM APP APPL1 ARCN1 ARF4 ARF6 ARG1 ARHGAP1 ARHGAP25 ARHGDIA ARHGDIB ARHGEF7 ARL1 ARL3 ARPC1A ARPC1B ARPC2 ARPC3 ARPC4 ARPC5 ARPC5L ARRB1 ARSB ASAH1 ASH2L ASL ASRGL1 ASS1 ATG7 ATIC ATP1A1 ATP1B3 ATP5F1A ATP5F1B ATP5F1C ATP6V1A ATP6V1B2 ATP6V1C1 ATP6V1D ATP6V1G1 B2M B4GALT5 B4GAT1 BAG2 BCAT1 BCAT2 BCCIP BCHE BHMT BIN2 BKGD BLMH BPNT1 BRCC3 BROX BSG BTF3 BTK BUB3 BZW1 BZW2 C11orf98 C1QTNF3 C2 C3 C4A C5 C6 C7 C8A C8B C9 CA2 CAB39 CACNA2D1 CACYBP CAD CALD1 CALR CAND1 CAP1 CAPG CAPN1 CAPN2 CAPRIN1 CAPZA1 CAPZA2 CAPZB CARS1 CASP3 CASP6 CASP7 CASP8 CAT CBL CBLN4 CBR1 CBX1 CBX3 CBX5 CCDC22 CCDC6 CCT2 CCT3 CCT4 CCT5 CCT6A CCT7 CCT8 CD109 CD47 CD81 CDC37 CDC42 CDC5L CDH13 CDH5 CDK1 CDK6 CDSN CDV3 CES1 CFB CFD CFI CFL1 CFP CGAS CHD4 CHI3L1 CHIA CHID1 CHMP4B CHORDC1 CHST3 CIAO1 CILP2 CIRBP CKAP5 CKMT1A CLEC11A CLEC3B CLIC1 CLSTN1 CLTC CMPK1 CNBP CNDP2 CNOT1 CNPY3 CNTN1 CNTN4 COL11A1 COL12A1 COL1A1 COL1A2 COL21A1 COL2A1 COL3A1 COL5A1 COL6A1 COL6A2 COL6A3 COL9A1 COLEC10 COLGALT1 COMP COPA COPB1 COPB2 COPG1 COPG2 COPS2 COPS3 COPS5 COPS7B CORO1A CORO1B CORO1C CORO7 COTL1 CP CPB2 CPN1 CPNE1 CPNE2 CPOX CPSF1 CPSF6 CRYZ CS CSE1L CSK CSNK2A2 CSRP1 CSTF3 CTBS CTNNBL1 CTPS1 CTPS2 CTSA CTSB CTSC CTSD CTSG CTSS CTSZ CUL1 CUL2 CUL3 CUL4A CUL4B CUTC CWF19L1 CXCL8 CYCS CYFIP2 CYRIB CZIB DARS1 DARS2 DAZAP1 DBNL DCAF8 DCD DCK DCTN1 DCTN4 DCUN1D1 DCXR DDB1 DDX1 DDX17 DDX21 DDX39A DDX39B DDX3X DDX42 DDX46 DDX5 DDX6 DEK DERA DHX15 DHX16 DHX9 DIAPH1 DIS3 DKC1 DLD DNAAF10 DNAJA1 DNAJA2 DNAJC13 DNAJC8 DNAJC9 DNM1L DNM2 DNPEP DNPH1 DOCK2 DPP3 DPP7 DPP9 DPYS DPYSL2 DRG1 DSC1 DSG1 DSP DSTN DUT DYNC1H1 DYNC1I2 DYNC1LI1 ECH1 ECHDC1 ECHS1 ECPAS EEA1 EEF1A1 EEF1B2 EEF1D EEF1E1 EEF1G EEF2 EFEMP1 EFHD2 EFTUD2 EGFR EHD1 EHD3 EIF2A EIF2B1 EIF2B2 EIF2B4 EIF2B5 EIF2S1 EIF2S3 EIF3A EIF3B EIF3D EIF3E EIF3F EIF3G EIF3H EIF3I EIF3J EIF3L EIF3M EIF4A1 EIF4A2 EIF4A3 EIF4B EIF4E EIF4G1 EIF4H EIF5 EIF5A EIF5B EIF6 ELAVL1 ELMO1 ELP1 ELP3 EMG1 EML2 EML4 ENO1 ENO3 ENOPH1 ENOSF1 ENPP1 ENPP2 EPB41 EPB41L3 EPHB4 EPRS1 ERAP1 ERAP2 ERO1A ERP29 ERP44 ESD ESYT1 ETF1 ETFA ETFB EVC2 EVL EWSR1 EXOSC2 EXOSC4 EXOSC5 EXOSC8 EXOSC9 EXT1 EXT2 EZR F10 F11 F11R F13A1 F13B F2 F5 F9 FABP1 FABP5 FAH FAP FARSA FARSB FASN FAU FBL FBLN1 FBP1 FBXO22 FDPS FEN1 FERMT3 FGB FGG FH FKBP1A FKBP2 FKBP4 FKBP5 FLG2 FLII FLNA FLT4 FMOD FN1 FNBP1 FSCN1 FUBP1 FUCA1 FUS FYB1 G3BP1 G6PD GALM GANAB GAPDH GAPVD1 GAR1 GARS1 GART GBE1 GC GCA GCLC GCLM GCN1 GDI1 GDI2 GET3 GFPT1 GFUS GGCT GGH GLB1 GLIPR2 GLMN GLOD4 GLRX3 GLUD1 GLUL GMDS GMFG GMPPB GMPR2 GMPS GNAI2 GNB1 GNB2 GNPDA1 GNPNAT1 GNPTG GNS GOT1 GOT2 GPD1L GPI GPS1 GPX4 GRB2 GRK2 GRN GSK3B GSN GSPT1 GSR GSS GSTO1 GSTP1 GTF2I GTPBP1 GUK1 GUSB GYG1 GYS1 H1-10 H1-4 H2AC21 H2BC26 H3-7 H4C1 HADH HADHA HADHB HAGH HARS1 HAS1 HAT1 HBA1 HBB HCFC1 HCLS1 HDAC1 HDAC2 HDGF HDGFL2 HDHD2 HEXA HEXB HGD HGFAC HIBCH HLA-B HMBS HMGA1 HMGB1 HMGB2 HMGB3 HMGN1 HMGN5 HNRNPA0 HNRNPA1 HNRNPA2B1 HNRNPA3 HNRNPAB HNRNPC HNRNPD HNRNPF HNRNPH1 HNRNPK HNRNPL HNRNPLL HNRNPM HNRNPR HNRNPU HNRNPUL1 HNRNPUL2 HP HP1BP3 HPD HPF1 HPRT1 HRNR HSD17B10 HSD17B11 HSD17B4 HSP90AA1 HSP90AB1 HSP90B1 HSPA13 HSPA4 HSPA5 HSPA8 HSPA9 HSPBP1 HSPD1 HSPE1 HSPG2 HSPH1 HUWE1 HYOU1 IARS1 IARS2 ICAM1 ICAM3 IDE IDH1 IDH2 IFT25 IGF2BP1 IGF2BP3 IGF2R IGFALS IGFBP2 IGLL5 IL1RAP ILF2 ILF3 ILK IMPA1 IMPA2 IMPDH2 INPP5D INPP5F IPO5 IPO7 IQGAP1 IQGAP2 ISOC1 IST1 ISYNA1 ITGA2 ITGA4 ITGAL ITGAM ITGB1 ITGB2 ITIH1 ITIH2 ITIH3 ITIH4 JAML JUP KARS1 KATNAL2 KCNAB2 KCTD12 KDM1A KHDRBS1 KIF23 KIF5B KLC1 KNTC1 KPNA3 KPNA6 KPNB1 KTN1 KYAT1 KYAT3 LACTB2 LAMA2 LAMP1 LAMP2 LAMTOR3 LANCL1 LAP3 LARS1 LASP1 LBR LCP1 LDHA LDHB LHPP LIMS1 LMBRD1 LMNA LMNB1 LNPEP LONP1 LRP1 LRRC47 LRRC57 LRRC59 LRRC8A LSM2 LSM4 LSM6 LSP1 LTA4H LTF LUC7L2 LUC7L3 LUM LYN LYPLAL1 LYZ MACF1 MACROH2A1 MAGOHB MAN2B1 MAN2B2 MAP1A MAP2K1 MAPK1 MAPK14 MAPK15 MAPKAPK2 MAPRE1 MAPRE2 MARS1 MASP1 MAT2A MAT2B MATN3 MATR3 MCM2 MCM3 MCM4 MCM5 MCM6 MCM7 MDH1 MDH2 ME1 ME2 MEMO1 MESD METAP2 MIF MIX23 MMP2 MNDA MOB4 MON2 MPO MRC2 MRE11 MRI1 MRTO4 MSN MST1 MTA2 MTAP MTDH MTHFD1 MTREX MYDGF MYH7 MYH9 MYL3 MYL6 MYO1F NAA15 NAA50 NACA NADK NADSYN1 NAE1 NAGK NAMPT NANS NAP1L1 NAP1L4 NAPA NAPG NAPRT NARS1 NCBP1 NCF1 NCF2 NCF4 NCKAP1L NCSTN NECTIN1 NELL2 NEO1 NHERF1 NHLRC2 NHP2 NIBAN1 NID1 NIF3L1 NIPSNAP3A NIT2 NLE1 NLN NME1 NME2 NMI NMT1 NOLC1 NONO NOP2 NOP56 NOP58 NPEPPS NPLOC4 NPM1 NRBP1 NRDC NRP1 NRP2 NRXN1 NSF NSUN2 NT5C2 NT5DC1 NUCLEOLIN NUDC NUDT21 NUDT3 NUDT5 NUMA1 NUP214 NUP37 OAF OGA OGFR OGN OLA1 OSBP OSBPL9 OSGEP OTUB1 OXCT1 OXSR1 P3H1 P4HB PA2G4 PABPC1 PACSIN2 PAFAH1B1 PAFAH1B2 PAFAH1B3 PAICS PAIP1 PAK1 PAK2 PAPOLA PAPSS1 PARK7 PARP1 PCBP1 PCBP2 PCNA PCOLCE PCYOX1L PCYT2 PDAP1 PDCD10 PDCD4 PDCD6 PDCD6IP PDIA3 PDIA4 PDIA6 PDS5A PDS5B PDXK PDXP PEBP1 PEPD PES1 PFAS PFDN2 PFKL PFKP PFN1 PGAM1 PGD PGGT1B PGK1 PGLS PGLYRP2 PGM1 PGM2 PGM3 PGP PHB2 PHGDH PICALM PIK3CD PIK3CG PIK3R1 PIN1 PIP4K2A PITPNA PITPNB PKHD1L1 PKM PKN1 PLA2G15 PLCB2 PLCB3 PLCG2 PLD4 PLEC PLEK PLG PLIN3 PLOD1 PLOD3 PLS1 PLTP PMM2 PNP POFUT1 POLR2B POR POSTN PPA1 PPA2 PPAT PPCS PPIA PPIB PPID PPIE PPIF PPM1B PPP1CA PPP1CB PPP1R12A PPP1R7 PPP2CA PPP2R1A PPP2R2A PPP2R5D PPP3CA PPP4C PPP4R3A PPP5C PPP6C PPT1 PPWD1 PRCP PRDM16 PRDX1 PRDX2 PRDX3 PRDX4 PRDX5 PRDX6 PREP PRG4 PRKAA1 PRKACA PRKACB PRKAG1 PRKAR1A PRKAR2A PRKDC PRMT1 PRMT5 PROS1 PRP4K PRPF19 PRPF4 PRPF8 PRPS1 PRPS2 PRPSAP1 PRPSAP2 PRRC1 PRRC2C PRSS3 PRTN3 PSAT1 PSMA1 PSMA2 PSMA3 PSMA4 PSMA5 PSMA6 PSMA7 PSMB1 PSMB10 PSMB2 PSMB3 PSMB4 PSMB5 PSMB6 PSMB7 PSMB8 PSMB9 PSMC1 PSMC2 PSMC3 PSMC4 PSMC5 PSMC6 PSMD1 PSMD11 PSMD12 PSMD13 PSMD14 PSMD2 PSMD3 PSMD4 PSMD6 PSMD7 PSMD8 PSME1 PSME2 PSME3 PSMG1 PSPH PTBP1 PTGES3 PTPA PTPN11 PTPN6 PTPRC PTPRE PTPRF PUF60 PURA PUS1 PWP1 PXK PYCARD PYGB PYGL PZP QARS1 QDPR QPRT QSOX1 QTRT1 RAB11B RAB14 RAB15 RAB1A RAB1B RAB2A RAB5C RAB6A RAB7A RABGGTA RABL6 RAC1 RAC2 RACGAP1 RACK1 RAD21 RALY RAN RANBP1 RANBP3 RANGAP1 RAP1B RARS1 RASSF5 RBBP4 RBBP5 RBM39 RBM8A RBMX RBP4 RBPJ RCC1 RCC2 RCSD1 RDX RECK REXO2 RGN RHOA RHOG RNASE4 RNASEH2B RNASET2 RNH1 RNMT RNPEP RNPS1 RO60 ROCK1 RP2 RPA1 RPA2 RPIA RPL10 RPL10A RPL11 RPL12 RPL13 RPL13A RPL14 RPL15 RPL17 RPL18 RPL18A RPL19 RPL21 RPL22 RPL23 RPL23A RPL24 RPL26 RPL27 RPL27A RPL28 RPL29 RPL3 RPL30 RPL31 RPL32 RPL34 RPL35 RPL35A RPL36 RPL4 RPL5 RPL6 RPL7 RPL7A RPL8 RPL9 RPLP0 RPN1 RPN2 RPRD1B RPS10 RPS11 RPS12 RPS13 RPS14 RPS15 RPS15A RPS16 RPS17 RPS18 RPS19 RPS2 RPS20 RPS21 RPS23 RPS24 RPS25 RPS26 RPS27 RPS27A RPS28 RPS29 RPS3 RPS3A RPS4X RPS5 RPS6 RPS6KA3 RPS7 RPS8 RPS9 RPSA RRM1 RRP9 RSL1D1 RSU1 RTCA RTCB RUVBL1 RUVBL2 S100A11 S100A4 S100A8 S100A9 SAE1 SAMHD1 SAR1A SARS1 SCAMP3 SCFD1 SCLY SCPEP1 SCRN3 SCYL2 SDCBP SDHA SEC13 SEC22B SEC23A SEC23B SEC24C SEC31A SEMA4B SEMA6B SEMA7A SEPSECS SEPTIN11 SEPTIN2 SEPTIN6 SEPTIN7 SEPTIN8 SEPTIN9 SERBP1 SERPINA1 SERPINA10 SERPINA7 SERPINB1 SERPINB3 SERPINB6 SERPINC1 SERPIND1 SERPINF1 SERPINF2 SERPING1 SET SETD3 SF1 SF3A1 SF3A2 SF3A3 SF3B1 SF3B2 SF3B3 SF3B6 SFPQ SH3BGRL SH3BGRL3 SH3KBP1 SHBG SHMT1 SHMT2 SHOC2 SLC12A7 SLC25A3 SLC3A2 SLC44A1 SMARCC1 SMARCC2 SMC1A SMC3 SMS SMU1 SMYD5 SNCA SND1 SNF8 SNRNP200 SNRNP40 SNRNP70 SNRPA SNRPA1 SNRPD1 SNRPD2 SNRPD3 SNRPE SNX2 SNX27 SNX5 SOD1 SORD SORL1 SPINT1 SPTAN1 SPTBN1 SRM SRP14 SRP19 SRP68 SRP9 SRPRA SRRT SRSF1 SRSF10 SRSF2 SRSF3 SRSF4 SRSF6 SRSF7 SSB SSBP1 SSRP1 ST13 STAG2 STAT1 STIP1 STK10 STK24 STK4 STMN1 STOM STRAP STRBP STRN STXBP2 SUB1 SUCLG1 SUGT1 SUPT16H SUPT5H SUPT6H SWAP70 SYMPK SYNCRIP TAGLN2 TALDO1 TAOK3 TARDBP TARS1 TBCA TBCB TBCD TBCE TBCK TBL1XR1 TCOF1 TCP1 TDP1 TF TFRC TG TGFBI TGFBR3 TGM3 THBS1 THBS2 THBS4 THOP1 THRAP3 THUMPD1 TIA1 TIAL1 TIE1 TIMP1 TKFC TKT TKTL1 TLN1 TMA7 TMPO TNFAIP2 TNPO1 TNPO3 TOP1 TOP2B TPD52L2 TPI1 TPM3 TPMT TPP2 TPR TPT1 TRA2A TRA2B TRAP1 TRIM21 TRIM25 TRIM28 TRNT1 TSLIG3A TSN TSNAX TTLL12 TUBA1A TUBA1C TUBA4A TUBB TUBB1 TUBB4B TUFM TWF2 TXN TXNDC15 TXNDC17 TXNDC5 TXNL1 TXNRD1 U2AF2 UBA1 UBA2 UBA3 UBA5 UBA6 UBE2I UBE2K UBE2L3 UBE2M UBE2N UBE2V1 UBE4A UBLCP1 UBR4 UGDH UGGT1 UGP2 UMPS UNC45A UNC80 UPF1 UROD USO1 USP10 USP14 USP15 USP24 USP39 USP7 USP8 VAMP7 VAPA VARS1 VASN VASP VAT1 VAV1 VBP1 VCAM1 VCL VCP VDAC1 VDAC2 VIM VNN1 VPS13A VPS26A VPS26B VPS29 VPS35 VPS36 VPS45 VPS4B VRK1 VTA1 VTN WARS1 WASF2 WDFY1 WDR1 WDR11 WDR12 WDR26 WDR48 WDR5 WDR55 WDR77 WDR82 XPNPEP1 XPO1 XPO7 XPOT XRCC5 XRCC6 XRN2 YARS1 YBX1 YBX3 YKT6 YWHAB YWHAE YWHAG YWHAH YWHAQ YWHAZ ZFR ZNF207 ZNF366
